Paper: PMC11745457
Gene lists read by software from the paper's tables and supplementary files (Rummagene). Names were converted to human gene symbols, whatever the organism studied; row order is not kept.

Column: AD-16-1-633-s.pdf-7-IGF2
Genes (8): COL10A1 COL21A1 COL9A3 COL6A1 COL4A4 COL5A2 COL13A1 COL18A1

Column: AD-16-1-633-s.pdf-8-Unnamed_1
Genes (5): COL2A1 COL1A2 MGP COL3A1 COL1A1

Column: AD-16-1-633-s.pdf-9-Unnamed_1
Genes (7): COL10A1 COL18A1 COL1A2 COL2A1 COL3A1 COL1A1 COL5A2

Column: AD-16-1-633-s.pdf-10-Unnamed_1
Genes (5): IGF2 COL1A1 COL2A1 COL3A1 MGP

Column: AD-16-1-633-s.pdf-12-COL1A1
Genes (5): COL11A2 COL1A1 COL3A1 COL4A4 IGF2
